Gene lists read by software from the paper's tables and supplementary files (Rummagene). Names were converted to human gene symbols, whatever the organism studied; row order is not kept.

Genes (6): ATG12, ISG15, NEDD8, UBD, UFM1, URM1
Column: v1.xml-Table_2-Family

Genes (5): ISG15, NEDD8, UBD, UFM1, URM1
Column: v1.xml-Table_2-Proteins

Paper: PMC9271371
